Source: Rummagene, which extracts columns of genes from supplementary tables. Genes are given as human symbols even where the study used another organism, and not in the table's order.

Genes (40): ACE, ACHE, ADRA2A, AKT1, APP, ATM, ATR, AURKB, BAX, BCL2, BRAF, CASP3, CHRNA1, CHRNA4, CTSK, DNM1, DOT1L, DPP4, GCK, HDAC1, INHA, ITGA1, MAP2K1, MTOR, OPRM1, PIK3CA, PRKCB, PSMB8, PSMD9, PTK2, RAC1, RAF1, REN, ROCK1, SHH, SRC, TGFB1, TP53, USP7, WNT1
Column: fphar-13-837756.nxml--Target
Caption: were shown to be significant in both the Reactome and Wilcoxon rank sum test (**Table 2**)  Significant compounds and pathways identified from the Reactome and Wilcoxon Rank sum test. Detailed information of the 83 compounds from the initial compound library that were shown to be significant in both the Reactome pathway analysis and wilcoxon rank sum test. The strictly standardized mean difference (SSMD) score measures the effect size and the variance amongst the triplicate larval samples for each compound. The brain health score (BHS) was defined as the logarithm of the covariance between the brain image and a template image. During the analysis pipeline, the SSMD and BHS scores were converted for directionality based on the pharmacological activity profile obtained from the Therapeutic Target database. The pathway names were outputted directly based on the target and activity profile from ReactomeADRA2AROCK1PSMB8CASP3BCL2DNM1PTK2PSMD9PIK3CATGFB1SRCCOXPTSG2PRKCBOPRM1TP53ATMATRGCKGPM1SHHCHRNA1CHRNA4RENACERAF1MEK1BRAFMAP2K1WNT1RAC1INHADPP4gpr40DOT1LMTORUSP7AKT1HDAC1AURKBcox2ITGA1ACHECTSKAPPNMDABAX

Paper: PMC8971663
